Paper: PMC6960075
Gene lists read by software from the paper's tables and supplementary files (Rummagene). Names were converted to human gene symbols, whatever the organism studied; row order is not kept.

Column: WJGO-12-83.nxml--Total_patients_profiled_n
Caption: Thirty-four (**3**)  Genomic profiling by tumor typeExtrahepatic, n = 5 (15%)MutationTP53IDH1KRASFGFR2IDH2PBRM1BAP1NF1ARID1ACDKN2AMETCCND1PBX1MYCRB1MAP3K1S76SPTA1RETALKATMCCNE1GNASSMAD4PIK3CAPIK3CBPTENPALB2ARID2BRCA2BRAFMDM2FRS2
Genes (32): PALB2, BRCA2, IDH2, PIK3CB, PBX1, FGFR2, SPTA1, PTEN, MET, MAP3K1, RET, ARID2, SMAD4, KRAS, CCNE1, IDH1, GNAS, FRS2, MDM2, CDKN2A, MYC, CCND1, NF1, BRAF, RB1, ATM, ARID1A, PBRM1, ALK, PIK3CA, BAP1, TP53
